Paper: PMC12883564
Source: Rummagene, which extracts columns of genes from supplementary tables. Genes are given as human symbols even where the study used another organism, and not in the table's order.

Column: FSN3-14-e71498-s001.docx-0-Parameter
Genes (7): TG, IL4, GNAS, IL6, GPT, CAT, SOD1
